Gene lists read by software from the paper's tables and supplementary files (Rummagene). Names were converted to human gene symbols, whatever the organism studied; row order is not kept.

Genes (49): CCL11, CCL13, CCL14, CCL16, CCL17, CCL18, CCL19, CCL2, CCL20, CCL21, CCL22, CCL23, CCL24, CCL26, CCL28, CCL3, CCL3L1, CCL4, CCL4L2, CCL5, CCL8, CSF1, CSF3, CXCL1, CXCL10, CXCL11, CXCL12, CXCL14, CXCL16, CXCL17, CXCL2, CXCL3, CXCL5, CXCL6, CXCL8, CXCL9, IL10, IL12A, IL15, IL16, IL17D, IL18, IL1B, IL23A, IL32, IL33, IL34, IL6, IL7
Column: v319.xml-Table_2-Gene_ID

Paper: PMC10430768
